Gene lists read by software from the paper's tables and supplementary files (Rummagene). Names were converted to human gene symbols, whatever the organism studied; row order is not kept.

Genes (37): GRIN2C, APLP2, RASEF, ABCG1, CFAP299, CNPPD1, KRT5, PODNL1, GEMIN5, CFAP61, CTDP1, GAGE2D, ADGRG3, ISG20, ZNF354A, IFITM1, RHOH, IGF2, MTSS1, PITPNA, HLA-DQA1, SLC8B1, YPEL1, TSACC, ZCCHC2, ABCB9, ENTPD4, PTK2, TP53INP2, FBXO7, MRM3, CCL24, LMOD2, FBXO17, TMEM132B, OSBP2, RNF157
Column: pone.0067270.s004.xlsx-Sheet1-Unnamed_5
Caption: Complete lists of differentially expressed genes (p≤0.01) are given in Supplemental **Table S3**  Differentially expressed genes according to AA/EPA ratio (t-tests, p<0.01). (XLSX)  Click here for additional data file

Genes (69): TUBGCP6, TMEM129, USP5, FBXO17, ASCC2, ESYT2, DHX15, TAS1R1, SH2D3C, PTPRC, UBXN6, ADGRG5, CNPPD1, TRIM41, TBCD, FKBP15, MAP2K3, MTHFR, SERPINB9, NCAPH2, ATP8B3, FBXO7, SNAP23, PRAC1, PLA2G6, ACOT13, CCDC78, OPTN, SCARF1, ARB2A, NUCB1, CCT3, ABCG1, LYL1, CACNB1, P4HTM, CASP8, RAD51AP1, C12orf43, DDB1, NSMF, SMDT1, HGS, KRTDAP, OSBP2, DIAPH1, MRPL55, MYL4, PIGN, TSLIG3C, MSMO1, UBE2O, BIN1, SLC30A5, SMG7, SZT2, FHOD1, TMEM138, GCN1, SH3BP5L, CTDP1, TEX2, VASN, AFG3L2, DHX34, AHNAK2, ISLR, FKBP8, BCL2L1
Column: pone.0067270.s005.xlsx-Sheet1-Unnamed_5
Caption: up- and down-regulated genes (Table 4–6), and complete gene lists are available (Supplemental Tables S2–**S4**)  Differentially expressed genes according to total n-6/n-3 ratio (t-tests, p<0.01). (XLSX)  Click here for additional data file

Genes (203): CCKAR, ANAPC1, ZNF169, LBH, MINPP1, MAGT1, ATCAY, RRM1, CRK, HAL, MANSC1, CRTAM, FYTTD1, FABP4, TMEM123, DCP1B, ANPEP, NUDCD3, OR2W3, S100Z, HEBP2, RRAGD, CACNG8, AGGF1, CLEC4E, PRR4, MRPS35, KLRG1, H2AC18, BASP1, PGM2, VCF1, CDAN1, NFIL3, MYL4, ZSCAN32, TCHHL1, DPY19L2, CPA3, ZC3HC1, ITPR3, WDR7, TMEM120A, CYP4F22, TLR8, TUBG1, GYPC, H1-2, LANCL1, TRAPPC2, PYROXD1, SLC49A4, SLC19A1, GLT1D1, RXRA, GMFG, MCM3, CCL7, GCC2, S100A6, BLTP3B, ROPN1L, CA4, ZNF564, ADIPOR1, WDCP, MS4A2, MKRN1, ROPN1B, ASNS, PPP3CC, ZNF558, SNCA, MLF2, H2BC11, S100A11, MAP3K7CL, NT5C2, H2BC14, FPR1, UBE2T, SLC6A18, PLAUR, NELL2, MAP6, PTPN7, SNX15, GOLT1A, SDF4, EXOC8, IL10RB, ST6GALNAC4, ISL2, NLGN2, RALB, TSEN34, GTF2I, HDC, HAGH, ZFYVE1, SH2B2, FOLR2, CASS4, DOCK5, PTAFR, IFIT1B, SULF2, KCNU1, DGAT2, STAT4, MATR3, CORO1B, TRIM17, ERGIC1, HNRNPL, ARSA, FAM53C, DDX18, SLC11A1, OPTN, TYROBP, SPECC1, PPP4R1, EPB42, NBPF10, GK, TMCC2, MINDY2, NEUROG2, RIBC2, TMCC3, SLC22A9, CCNG1, FPR2, ATP6V1B2, AMPD2, RGS2, TBC1D30, TMEM127, CREBL2, TADA1, CLN6, ACOT1, GBX2, TMEM62, DDX20, NPFFR1, TMEM138, IL1R2, H3-4, KMT2A, RBP7, SPATA22, OSCP1, ERICH1, INPP4B, RGS19, LRPPRC, GINS2, C2orf68, CCR5, MTR, SPSB1, PMS1, B9D2, PIP4K2A, SRRD, MYBPHL, MYBL1, MAF1, NR2C2AP, CHST15, ZNF91, ZNF766, SAMD3, KNOP1, AGO4, IFITM3, DOK1, ENTPD1, UTF1, HOXC12, DDX55, GFI1, SHQ1, ATG14, TMC4, FCGRT, CD2BP2, RAB2A, METRNL, CTBS, CELA3A, ASPRV1, SRGN, H2AC7, GUK1, FEN1, TRPV3, UHMK1, VWA8, TREM1, BAGE3
Column: pone.0067270.s003.xlsx-Sheet1-Unnamed_5
Caption: 10 up- and down-regulated genes (Table 4–6), and complete gene lists are available (Supplemental **Tables S2**)  Differentially expressed genes according to LA/ALA ratio (t-tests, p<0.01). (XLSX)  Click here for additional data file

Paper: PMC3692510
